Paper: PMC10643634
Source: Rummagene, which extracts columns of genes from supplementary tables. Genes are given as human symbols even where the study used another organism, and not in the table's order.

Column: 41598_2023_Article_46697.nxml--Site_and_rock_pool_no
Caption: Tardigrades were found in **1**  Tardigrade occurrence in 32 rock pools at three investigated sites (Yttervägga, Kofsa nabbe, Gunnön) by the Baltic SeaYtterväggaY1Y2Y3Y4Y5Y6Y7Y8Kofsa nabbeK1K2K3K4K5K6K7K8K9K10K11K12K13K14K15K16K17GunnönG1G2G3G4G5G6G7
Genes (19): BAG6 C6orf47 CLIC1 GPANK1 KRT1 KRT10 KRT14 KRT15 KRT16 KRT17 KRT3 KRT4 KRT5 KRT7 KRT9 MSH5 NPY4R PRB3 ZNF107
